Paper: PMC11532106
Gene lists read by software from the paper's tables and supplementary files (Rummagene). Names were converted to human gene symbols, whatever the organism studied; row order is not kept.

Column: Data_Sheet_1.docx-3-Gene
Genes (5): HIF3A, HIGD2A, IRF9, PCK2, RCN3
